Source: Rummagene, which extracts columns of genes from supplementary tables. Genes are given as human symbols even where the study used another organism, and not in the table's order.

Genes (22): BRD8 CDC23 CDC25C CTNNA1 EGR1 ETF1 FAM13B FAM53C GFRA3 HSPA9 KDM3B KIF20A KLHL3 LRRTM2 MATR3 MYOT NME5 PKD2L2 REEP2 SIL1 SPOCK1 WNT8A
Column: pone.0004583.s004.xls-Supplemental_Table4-Unnamed_1; pone.0004583.s004.xls-Supplemental_Table4-Unnamed_14; pone.0004583.s004.xls-Supplemental_Table4-Unnamed_27; pone.0004583.s004.xls-Supplemental_Table4-Unnamed_40; pone.0004583.s004.xls-Supplemental_Table4-Unnamed_53; and 1 more
Caption: del(5q) (n = 20) was plotted relative to the level in control samples ( **Table S4**)  (0.09 MB XLS)  Click here for additional data file

Genes (15): BRD8 CDC23 CDC25C CTNNA1 EGR1 FAM13B HSPA9 KDM3B KIF20A KLHL3 LRRTM2 MYOT PKD2L2 SIL1 WNT8A
Column: pone.0004583.s003.xls-Supplemental_Table3-Unnamed_1
Caption: control samples, leaving 31 SNPs that could be analyzed with this sample size ( **Table S3**)  (0.14 MB XLS)  Click here for additional data file

Paper: PMC2642994
